Paper: PMC12188669
Gene lists read by software from the paper's tables and supplementary files (Rummagene). Names were converted to human gene symbols, whatever the organism studied; row order is not kept.

Column: 12935_2025_Article_3881.nxml-Table_1-Known_substrates
Genes (9): CDK1, ITCH, MYH9, NEDD4, NLRP3, RIPK2, TP53, TRIM33, ZNF24

Column: 12935_2025_Article_3881.nxml-Table_2-Interacting_Protein
Genes (6): CDK1, MAVS, NLRP3, RIPK2, USP21, ZNF24
